Paper: PMC11472288
Source: Rummagene, which extracts columns of genes from supplementary tables. Genes are given as human symbols even where the study used another organism, and not in the table's order.

Column: NIHMS2025327-supplement-4.xlsx-293T_KRAS_vs_RALA_IP_Mass_Spec-Gene_Name
Genes (849): AARS1, AATF, ABCF1, ABCF2, ACLY, ACTA2, ACTB, ACTBL2, ACTN4, AFG2A, AHCY, AHSA1, AIFM1, AIMP1, AIMP2, AK2, AKAP17A, ALDOA, ALYREF, AMOT, ANKRD17, AP3D1, API5, ASNS, ATAD3A, ATAD3B, ATAD3C, ATIC, ATP1A1, ATP2A2, ATP5F1A, ATP5F1B, ATP5F1C, ATP5ME, ATP5MG, ATP5PD, ATP5PO, ATXN2, ATXN2L, AURKAIP1, BAG2, BAX, BAZ1B, BCAP31, BCAR1, BCAS2, BOP1, BRIX1, BSG, BUD23, BYSL, C1QBP, C1orf35, C8orf33, CA2, CACYBP, CAD, CAND1, CANX, CAPRIN1, CAPZA1, CASC3, CBLN1, CBS, CBX3, CCAR2, CCDC124, CCDC137, CCDC59, CCDC86, CCT2, CCT3, CCT4, CCT5, CCT6A, CCT7, CCT8, CD2BP2, CDC5L, CDK1, CDK12, CDK9, CEBPZ, CENPU, CEP170, CFL1, CHCHD3, CHERP, CHLSN, CIAO2B, CIRBP, CKAP4, CKAP5, CKB, CLIC1, CLINT1, CLTC, CMAS, CMSS1, CNKSR1, COIL, COPA, COPB1, COPG1, COPS8, COPZ1, COX4I1, COX6C, CPSF1, CPSF2, CPSF3, CSDE1, CSE1L, CSK, CSN1S1, CTNNA1, CTNNB1, CYB5R3, CYC1, CYFIP1, DARS1, DCTN1, DDB1, DDOST, DDRGK1, DDX1, DDX10, DDX17, DDX18, DDX20, DDX21, DDX23, DDX24, DDX27, DDX28, DDX31, DDX39A, DDX3X, DDX47, DDX5, DDX50, DDX51, DDX52, DDX54, DDX55, DDX56, DDX6, DEK, DHX15, DHX29, DHX30, DHX33, DHX36, DHX37, DHX57, DHX9, DIMT1, DIS3, DKC1, DLGAP5, DNAJA1, DNAJA2, DNAJA3, DNAJB11, DNAJB6, DNAJC9, DPY30, DRG1, DSP, DTYMK, DYNC1H1, DYNLRB1, EBNA1BP2, ECI1, EEF1A1, EEF1A2, EEF1B2, EEF1D, EEF1G, EEF2, EFTUD2, EIF1AY, EIF2AK2, EIF2S1, EIF2S3, EIF3A, EIF3B, EIF3C, EIF3CL, EIF3D, EIF3E, EIF3F, EIF3I, EIF3L, EIF4A1, EIF4A2, EIF4A3, EIF4B, EIF4G1, EIF5B, EIF6, ELAVL1, ELOA, EMC8, EMD, ENO1, EPB41, EPB41L2, EPB41L3, EPB41L4B, EPB41L5, EPRS1, ERLIN2, EWSR1, EXOC2, EXOSC10, EXOSC6, EXOSC9, EZR, FAM120A, FARSA, FARSB, FASN, FAU, FBL, FCF1, FIP1L1, FLNA, FLNB, FMR1, FTSJ3, FUBP3, FUS, FXR1, FXR2, G3BP1, G3BP2, GANAB, GAPDH, GAR1, GART, GATAD2A, GCN1, GDI1, GEMIN4, GLYR1, GNAL, GNL2, GNL3, GNL3L, GOT2, GPATCH4, GPI, GRN, GRSF1, GRWD1, GSTP1, GTPBP1, GTPBP4, H2AC20, H2AC21, H2AC4, H2AX, H2AZ1, H2BC10, H2BC11, H2BC15, H2BC17, H3C13, HADHA, HADHB, HAX1, HDLBP, HMGA1, HMGN2, HNRNPA0, HNRNPA1, HNRNPA2B1, HNRNPA3, HNRNPAB, HNRNPC, HNRNPD, HNRNPDL, HNRNPF, HNRNPH1, HNRNPK, HNRNPL, HNRNPM, HNRNPR, HNRNPU, HNRNPUL1, HOXA5, HP1BP3, HSD17B10, HSD17B4, HSP90AA1, HSP90AB1, HSP90B1, HSPA1A, HSPA4, HSPA4L, HSPA5, HSPA8, HSPA9, HSPB1, HSPD1, HSPE1, HSPH1, HUWE1, IARS1, IGF2BP1, IGF2BP2, IGF2BP3, IK, ILF2, ILF3, IMMT, IMP3, IMPDH2, IPO4, IPO5, IPO7, IQGAP1, IRS4, ISG20L2, KARS1, KHDRBS1, KHSRP, KIF2A, KNOP1, KPNA2, KPNB1, KRAS, KRR1, KRT1, KRT10, KRT14, KRT16, KRT17, KRT18, KRT2, KRT5, KRT6A, KRT6C, KRT8, KRT9, LARP1, LARP4, LARP4B, LARP7, LBR, LDHA, LDHB, LLPH, LMNA, LMNB1, LONP1, LRPPRC, LRRC47, LRRC59, LSM14B, LTV1, LYAR, MACROH2A1, MAGED2, MAP4, MAP7, MAP7D1, MAP7D3, MAPRE1, MARCKSL1, MARS1, MATR3, MCM2, MCM3, MCM4, MCM6, MCM7, MDH1, MDK, MEPCE, MIF, MKI67, MMGT1, MOGS, MORF4L2, MOV10, MPG, MPHOSPH6, MRM3, MRPL15, MRPL22, MRPL23, MRPL4, MRPL40, MRPL43, MRPL46, MRPL47, MRPL48, MRPL50, MRPL55, MRPS14, MRPS23, MRPS25, MRPS26, MRPS28, MRPS34, MRTO4, MSH6, MTDH, MTHFD1, MTREX, MYBBP1A, MYH10, MYH9, MYL12A, MYL6, NACA, NAP1L1, NAT10, NCAPG, NCAPH, NDUFA2, NDUFS1, NDUFS2, NDUFS3, NEMF, NFX1, NHP2, NIFK, NKRF, NOB1, NOC4L, NOL12, NOL6, NOL7, NOLC1, NOMO3, NONO, NOP14, NOP16, NOP2, NOP53, NOP56, NOP58, NPEPPS, NPM1, NSUN2, NSUN5, NTPCR, NUCLEOLIN, NUFIP2, NUMA1, NUP107, NUP155, NUP205, NUP93, NUSAP1, NVL, NXF1, PA2G4, PABPC1, PABPC3, PABPC4, PAICS, PAM16, PARP1, PCBP1, PCBP2, PCNA, PDCD11, PDCD4, PDIA3, PDIA6, PDS5B, PELP1, PES1, PFN1, PGAM1, PGAM5, PGD, PGRMC1, PHB1, PHB2, PHF6, PHGDH, PINX1, PKM, PNO1, POLDIP3, POLR1A, POLR1C, POLR1G, POP1, POP7, PPAN, PPIA, PPP1CC, PRDX1, PRDX2, PRDX4, PRKAR2A, PRKDC, PRKRA, PRMT5, PRPF19, PRPF3, PRPF31, PRPF4, PRPF6, PRPF8, PRRC2A, PRRC2C, PSMA5, PSMC1, PSMC2, PSMC3, PSMC4, PSMC5, PSMC6, PSMD11, PSMD12, PSMD2, PSMD3, PSMD7, PSPC1, PTBP1, PUF60, PUM3, PURA, PWP1, PYCR2, PYGL, PYM1, QARS1, RAB11FIP5, RAB1A, RAB1B, RAB5C, RAB7A, RACGAP1, RAF1, RALA, RAN, RANBP2, RANGAP1, RARS1, RBBP4, RBM10, RBM14, RBM15, RBM28, RBM3, RBM34, RBM39, RBM4, RBM42, RBMX, RFC1, RFC2, RFC3, RFC4, RNF2, RNPEP, RPF2, RPL10, RPL10A, RPL11, RPL12, RPL13, RPL13A, RPL14, RPL15, RPL17, RPL18, RPL18A, RPL19, RPL21, RPL22, RPL22L1, RPL23, RPL23A, RPL24, RPL26, RPL27, RPL27A, RPL28, RPL29, RPL3, RPL30, RPL31, RPL32, RPL34, RPL35, RPL35A, RPL36, RPL36A, RPL37A, RPL38, RPL39, RPL4, RPL5, RPL6, RPL7, RPL7A, RPL7L1, RPL8, RPL9, RPLP0, RPLP1, RPLP2, RPN1, RPN2, RPS10, RPS11, RPS12, RPS13, RPS14, RPS15, RPS15A, RPS16, RPS17, RPS18, RPS19, RPS19BP1, RPS2, RPS20, RPS23, RPS24, RPS25, RPS26, RPS27, RPS27A, RPS27L, RPS28, RPS29, RPS3, RPS3A, RPS4X, RPS5, RPS6, RPS7, RPS8, RPS9, RPSA, RPUSD3, RRBP1, RRP1, RRP12, RRP15, RRP1B, RRP7A, RRP8, RRS1, RSBN1, RSBN1L, RSL1D1, RTCB, RTRAF, RUVBL1, RUVBL2, SAFB, SART1, SART3, SCAMP3, SDAD1, SDF2L1, SEC22B, SERBP1, SERPINH1, SF1, SF3A1, SF3B1, SF3B2, SF3B3, SFPQ, SFXN1, SH3GLB1, SHMT2, SIRT7, SLC16A1, SLC1A5, SLC25A13, SLC25A3, SLC25A5, SLC25A6, SLC3A2, SLIRP, SLIT2, SLX9, SMARCA5, SMC2, SMC4, SND1, SNRNP200, SNRNP70, SNRPA, SNRPA1, SNRPB2, SNRPD1, SNRPD2, SNRPD3, SNRPE, SNRPG, SNW1, SON, SPOUT1, SPTAN1, SPTBN1, SPTLC1, SPTY2D1, SRBD1, SRM, SRP14, SRP68, SRP72, SRP9, SRPK1, SRPK2, SRPRB, SRSF1, SRSF10, SRSF3, SRSF5, SRSF6, SRSF7, SSB, SSBP1, SSR4, SSRP1, ST13, STAU1, STAU2, STOML2, STON2, SUB1, SUGP2, SUPT16H, SURF6, SYNCRIP, TAF15, TAF2, TARDBP, TBC1D10B, TBL2, TCERG1, TCOF1, TCP1, TENT4B, TEX10, TFB1M, TFRC, TIMM13, TM9SF3, TMA16, TMCC3, TMPO, TMX1, TNPO1, TOE1, TOP1, TOP2A, TOP3B, TOR1AIP1, TPI1, TPM3, TPR, TRAP1, TRIM21, TRIM28, TRIP12, TRMT10C, TRMT112, TRMT1L, TSLIG3A, TSPYL1, TSR1, TSR3, TTLL12, TUBA1A, TUBA1B, TUBA1C, TUBB, TUBB2A, TUBB2B, TUBB3, TUBB4A, TUBB4B, TUBB6, TUBG2, TUFM, TXN, U2SURP, UBA1, UBAP2L, UBE2M, UBE2NL, UBE2O, UBR5, UBTF, UNC45A, UPF1, UPF3B, UQCRC1, UQCRC2, USO1, USP10, USP39, UTP14A, UTP20, UTP3, VAPB, VARS1, VCL, VDAC1, VDAC2, VIM, WDR18, WDR33, WDR36, WDR46, XPC, XPO1, XRCC5, XRCC6, XRN2, YARS1, YBX1, YBX3, YME1L1, YTHDC2, YTHDF2, YWHAE, YWHAG, YWHAQ, YWHAZ, ZC3H11A, ZC3H15, ZC3HAV1, ZCCHC3, ZFP91, ZFR, ZNF24, ZNF326, ZNF346, ZNF512, ZNF593, ZNF768, ZNF787
